Paper: PMC8721009 (part 2 of 3)
Gene lists read by software from the paper's tables and supplementary files (Rummagene). Names were converted to human gene symbols, whatever the organism studied; row order is not kept.

Column: Table7.xlsx-Table_S3_FRDA-Table_S3_DEGS_in_FRDA; Table3.XLSX-Table_S3_FRDA-Table_S3_DEGS_in_FRDA
Caption: Click here for additional data file
Genes (117): NDUFS1 FECH ANXA6 DGAT2 MAT2B SLC11A2 SCP2 SLC27A1 ADH5 PARG MRPL19 SLC25A24 RAI1 PDHA1 PTPN11 BCL2 BCL2L2 BDNF NUBPL MRRF MTRF1 AGTPBP1 EPHA4 SHMT1 SDHA TBC1D15 AGR2 DISC1 TYMS HSPD1 MAPK8 OAT ABCB10 CDK7 CYP11A1 SLC35B3 MRPL47 CHDH FDX1 PRDX3 KRAS PSEN2 DLD MAPK9 HOXB9 AKAP1 PNPT1 ALAS2 MTHFD2 TRIT1 SHOX2 ATF2 COX6C FBXO7 UQCRB MTUS1 MAP2K1 ALDH18A1 HERC2 TIMM8A HK2 PON2 SYNE2 CYCS TFAM RSAD2 VARS2 TOMM7 HSPE1 ATCAY SLC25A17 CASP1 LAP3 RAB24 CASP8 DNAJA1 TFB2M ACAT1 SRP19 NNT COX7A1 CRY2 SRC LRRK2 LACTB MRPS28 PERP BAX HSPA2 ACO1 MRPL52 MARS2 SNCA MRPS35 SLC9A1 NDUFA5 FSIP2 AUH ALDH6A1 IDH1 ACSL6 STARD13 ACLY DUT OCIAD1 COX11 PDE2A GPRC5C GOLPH3 GCKR GRSF1 LYN ME2 IMMP2L BFSP1 DLST LDHB

Column: Table7.xlsx-Table_S3_FRDA-Unnamed_6; Table3.XLSX-Table_S3_FRDA-Unnamed_6
Caption: Click here for additional data file
Genes (33): NRGN OXR1 ADH5 BOK RANBP2 MYO1C UQCRB CAV1 KRAS PFDN4 MRPL1 SLC25A24 NDUFA5 ATAD1 YARS2 COX11 PYCARD COX6B1 DNAJC19 ABCB10 CREB1 SLC25A36 RAB11A AGTPBP1 ATF2 BECN1 LIPT1 COX7A1 MRPS10 FBXL4 HSPA1A PTEN LRPPRC

Column: Table7.xlsx-Table_S7_AD-Table_S6_DEGS_in_AD
Caption: Click here for additional data file
Genes (66): LDHA ATP5F1B ALDOC FH TFRC BOK PRSS35 OGDHL ASS1 BDNF SDS PDP1 ACACB FAM162A KMO ABCC12 OLFM4 ABCG1 NDUFA7 MPO PKM BLID NIT2 VDAC1 YWHAZ BFSP1 GABARAPL1 BCAT2 PLA2G4B QDPR MPST NDUFA5 ACSL6 CYP2E1 FIBP DLD KRT5 DNA2 ELN MDH1 EFHD1 IDH2 OXCT1 HIGD1A TPO HSPB7 SERHL2 CISD1 NDUFB5 GNRH1 DMGDH SLC25A48 CPT1B XRCC3 HK1 SDSL CRYM DDIT4 SNCB RSAD2 ANXA6 ATP6V1E1 HIF3A KANK2 APOO ADHFE1

Column: Table12.XLSX-AD-gene
Caption: Click here for additional data file
Genes (1480): EDEM1 TRIM4 KCNE5 TTC31 ZNF431 ICE2 RNFT2 TUBB1 NCBP2AS2 CNMD MDH2 NPTX2 GCNT4 SV2A PPFIA2 CTHRC1 ALG12 LYG1 SPACA6 RALBP1 HIP1 TLDC2 CCDC184 SLC5A11 TMEM222 DDX56 RAB5C CPM CACNB1 F3 AZGP1 NINL MLANA SFN DDB1 UBAP2L FOXO4 NAP1L2 MXI1 FUCA1 CRAT KTN1 INTS8 SEZ6L2 GABPB2 NLN CYP4B1 RPL41 CALCOCO1 MOB3C SLC25A48 ARHGEF10 COG1 GAP43 EMD DUSP5 ZNF81 GLTP INTS6 DDHD1 SVOP CCDC69 DCLK1 CREBBP SUB1 ZNF69 PER1 OSBPL2 KRT19 C17orf107 PFN2 PAPOLA LMX1B EGR1 MAVS NPTXR IL16 SEC22C ZRANB3 KCNMB3 PLPP2 PRC1 CC2D1B SLC67A1 ARL4D MIX23 SPACDR TCEAL2 COL25A1 GRK7 CCNYL1 CALM3 AGT AMIGO2 MAPRE3 NRIP3 NFATC1 WEE1 NRCAM FRS3 SCUBE3 PSPH HIGD1A CCDC117 XKR8 OPA1 DTHD1 CATSPERG ALYREF ABCC6 PPP4R3A CLMN KIAA0930 RPH3A NCOA5 CYP2B6 SPEF1 S100A4 MUC5B CTSO FAM163B TAFA4 RNASEH2C EEF1D LMO7 TSPAN7 ESYT1 PVRIG ZNF793 CDT1 MSC SARS2 SHISA2 NEK2 C5orf22 MAX CTSG SLC38A2 HTR6 MYOT FOXD2 PTGS2 ARHGEF16 DIDO1 NOXA1 ATP6V0C DCT CD38 GSTA4 RAB44 SORCS3 ZNF441 HOMER3 ACLY ADRA1D TCP11L2 ASS1 KANSL1L JTB PWWP2A RNF181 MANBAL UBXN2A USP31 GABARAPL1 TRPV3 ETV5 ALDOC MCMDC2 FBXO36 ABCD4 SMAD4 PKMYT1 STAG1 SLC47A2 C3orf80 RGS7 VAMP2 ALOX12B CYP2E1 UPF2 APEX1 ABRACL FEZF1 FNDC4 TM9SF4 KIF13A CRY2 KCNIP1 DDOST UHRF1 PKHD1L1 ZBTB40 ZNF214 ANKRD37 TIMM23 VIPAS39 AMN MPST QDPR KCNV1 EMC7 ZC3H11A PCDHGA1 ADAMTS2 PCP4L1 MCHR2 ZC3H12C ZNF607 SPEN GAPDH CMTM1 MYBPC2 CLEC18A INSR PITPNA JDP2 HP1BP3 TRIM35 CHL1 PIDD1 FANCE YWHAZ RWDD2B BFSP1 POU5F1B FOXJ1 ATG9B CARD8 JAKMIP3 ZBED6 HRH3 CARS2 NSD1 MYO18A DNAJB6 ABCA6 SLC26A5 TOB2 PAH LYRM9 EDA SELP TSSK3 COPS7A SMIM10L2B HAPLN1 DNAL4 MAS1 SNRNP48 NKD1 RP1L1 ST3GAL3 CS PTPRQ WARS1 SPDEF OFD1 MUC5AC LIPT1 RAPGEF3 BRINP2 CXCR2 ATP6V1G2 HMGB3 SYS1 PSG3 FKBP5 JUP SERTM1 CSF1 IL1RAP SH2D7 RTL8C CACNG3 OVCH2 XXYLT1 FZD7 MED29 MX1 KMO KCTD7 VSX1 MRPS21 SASS6 OSBPL3 DFFA ID2 LBX2 SCN8A OTUD4 BRD10 RTN1 ZBED4 BCAT2 NDUFV2 TAMALIN NUMBL DNTTIP1 NFKBIA DCTN2 PCSK1 ITPKB JADE3 BEX3 MED11 CFAP263 RAF1 RHCE PAMR1 MROH8 REP15 FZD9 ZNF10 CPXM1 SMTN PRMT8 MPV17L2 SMG5 TRRAP PLOD1 PRKAG1 EIF2S1 DDX25 FAM193A NLRP14 TRIM9 EP300 SRRM5 NDUFS1 PELI2 GLUD1 GRB10 ZNF565 SCG3 POGLUT2 SAP30L WDR31 SV2B WBP2 HECA MECR SERPINE2 NYNRIN GPATCH2 SLC25A11 PROK2 CYP20A1 ZNF761 SPATC1 AGO3 TMEM79 SFT2D3 DMXL2 CDH20 PAN2 ZBTB44 C3orf62 EGLN1 BAAT HAUS5 GTF2H3 ANXA6 HDGF FYCO1 ZBED8 SLC4A2 DFFB NAP1L5 SRPRA WDR59 CFAP68 QRICH2 SYT12 LIAT1 MRPS25 RAB11A SLC6A5 OLFML1 STK38 GDF2 ZNF704 PNPT1 MTSS2 GMNC FBXO5 SLC25A44 SUN2 GKAP1 GPI SNX27 TOP3B ETV4 IQGAP3 HESX1 TXN2 IL12RB2 LHX4 ACO2 BMPER ATOH8 PCED1B NLRP4 KIAA1958 CEP295NL ZNF30 CNTD1 C21orf58 OVOL3 ZNF488 CARHSP1 STBD1 LPA HYKK CLEC2L MSL2 SH2D3A FBXL7 CSF3 ENC1 C10orf62 PTPN21 FAM162A MCM7 SIGLEC16 SGTB CLEC4F BCKDHA SPRING1 PPME1 CD177 LDLRAP1 SERPINF1 H1-7 FBXO32 ZNF814 CCDC160 RRP36 AVEN HEXD TXN ELANE ITGB8 DUSP4 CROT MINDY1 NCALD ABCG1 GBP4 RFTN1 CLDN15 DEK RGP1 ZMAT2 PRMT9 ATPAF2 RBM14 PYCR3 EOGT DLD KLF15 TARBP1 COL24A1 METTL16 PROCA1 ACP7 FMO5 RALGAPA2 PDE4A CCDC102A CPLX1 TFCP2L1 SORL1 PHB2 LRP12 SPATA31H1 CSRP1 TPX2 XRCC6 CLEC18B TMEM247 ITGB1BP2 ST6GAL2 SLC12A1 GADD45A SERPINF2 PPP1R2B SLC4A1AP DHFR ADRA2B KCNF1 PPP4R2 MAK16 C6orf118 EXT1 TRIP10 NETO1 LRIG3 ZNF449 MMP24OS CBR3 PYGB PRKAB1 NIPAL2 BEX2 UBE2N FAM149A CLSTN3 DDX41 COL8A2 PDP1 FREM3 IGF1 KPTN PGS1 CEP104 NDUFA7 UNC119B CTNS DRP2 CHMP4B ASCC1 NAA16 TIMM10 FAM13B ALB HIVEP2 SLC35B1 PHF19 PNPLA3 CCNA2 LYNX1 RNF114 TSHR CALY AGBL4 TMEM169 NRN1 TRMT10B STAB2 TBX6 PYM1 SIRAL2 CEL TUFM SLN DNASE1L2 SLC23A3 CHRNA5 RFTN2 GOLT1B PRSS35 TRPM7 SMG9 DRC8 SYT5 PSMB2 MEA1 SIRT1 GJD3 DDTL IDH2 RFX8 RAB29 PLCG1 ZNF701 SLC39A11 TPBGL RAB35 MLIP FATE1 DLGAP1 SLC9A1 STAT4 SDSL RIIAD1 MAEL EID1 ATP6V1G1 SAP25 ZNF596 OLFM4 IKZF2 ABI2 CENPH LLGL2 SLC25A3 PPP2R1B CAPN5 VMA22 MIA FAM81A MSANTD2 SH2D5 CXCR1 SASH1 BMI1 SH2D4A CITED1 EGR4 ILKAP DHX35 ZNF765 RBM48 NXF1 PTF1A GSS HBP1 EGR3 ZFHX2 BEND5 GMPR ZHX3 CPQ ZNF860 PLOD3 TFEB CHIT1 RBL1 ID3 CIPC RAD52 LDB1 IMMT ITPRIP GPR3 ARF1 BBS4 FXYD7 PPT1 APLP2 SMC1A TMX4 SLC45A1 TRIM16 FAM133A ZNF234 SAMD4A PNMA3 MID1IP1 CA2 LRATD2 KLHDC9 ADGRG5 KRTCAP3 RDH12 SDS ACTG1 UBIAD1 KIF2B SAMHD1 CTBP2 TTC8 PGK1 DOCK5 NPC1L1 GZMM MROH5 HSPB3 ATP5PB ABHD2 CHGB COL6A6 TRAPPC1 PLK4 ZFAND4 ALDH18A1 TUBB2A FGF12 NOP58 DYNC2LI1 BABAM2 CDH26 GLUD2 PACSIN2 KRT5 RND2 LOC730098 CPT1B DNAAF8 POGK MED19 VPS25 TLR5 TFRC ZXDC DPP6 RGS9BP LDHB ARHGAP11A RNF144A GABRA1 CABYR DLL1 GPCPD1 PDE10A TMEM150C PRPF4 PKM ANO2 SF3B4 HNRNPH3 FAF2 GAS2L3 CIP2A UTP3 ZNF768 CEP152 DHRS11 RRAD KIF19 LRRC46 USP21 CD300LG TPH1 RNF4 ZBTB12 TUBG2 WNT1 GNAZ MROH6 PEX6 CSTF2 TCEAL4 F7 MARCKS RCAN2 DGKB PDS5A BOLA3 NRP1 ATOH7 PLA2G4B FCHSD2 PNKD SNCB CLGN MAP4K4 ZCCHC8 RASSF3 LRRC1 SLC26A6 CCNI2 CDK13 NDUFB5 LMNTD1 ZNF850 ZNF345 TAF8 MYG1 SERHL2 MCCC2 SLC35A2 SLC16A14 MOB3A ANGPTL4 GYS2 LRTM2 LZTS1 FAM222A ACADSB FANCB PGAP3 P2RX7 ALDOA TCP11 ANKZF1 ADGRA1 EIF4H SMIM10L2A HSPB2 POMT2 SEC24D FBH1 SPARCL1 SFTPA1 TASP1 CCDC9B ZNF394 CYP4X1 TUBB2B ILK LMBRD2 ALKBH6 TRIM8 WSCD1 LZTR1 PIM2 PPP1R2 EML6 GPM6A HMGCS1 LATS2 COLGALT1 C16orf90 ARHGEF9 LIMK1 RSPH1 ACACB SYT9 MC1R PREP GPS2 CYP4F11 DNAJC9 CYP39A1 MYLK2 SLC22A23 ATP5F1A KEAP1 PTPRA SAMD1 SORCS1 LDHA JMJD6 EXTL1 C11orf21 NANOS2 CEND1 SOWAHB TSC22D3 RRM2 OPTC NDFIP1 GNG3 TGFBR3L PLK2 HDIP1 LMNTD2 TUBB DNAH11 HEY1 MAMDC4 TSFM HNRNPH1 FBLN7 ANAPC13 VSNL1 ZNF790 RTL1 PAM IDH3G SRPK3 DCBLD1 BMP3 LGMN FAM131A TEKT2 PKNOX1 GDF11 PFDN2 C17orf58 ZNF592 ANP32E DHRS7B CD70 RGCC ARPC3 CD244 TDRD6 DRGX LIMD1 STARD10 MAP3K13 HSPB7 CDK2AP2 NCR3LG1 PLEKHA7 H2BC15 PIGS SLC44A5 ZBTB34 C1orf94 TIMELESS ROBO2 ZCCHC17 KIF17 NBPF15 TMPRSS5 E2F3 RNF130 KAZALD1 NEUROD6 MCM8 TMEM231 CAMK1G HERC6 PXDC1 MICAL3 ALOX15B SGIP1 ACOX1 FBXO16 DENND11 IFNL2 BRF2 MICOS13 VDAC1 OTOL1 GIPR TCEAL5 DNAJC11 IKBKB ANKMY2 SCN11A EHMT1 HMCES SWSAP1 EFHD2 AJUBA UCKL1 ENY2 DUSP6 CYB5R5 OXA1L RNF25 CHCHD2 SGO1 KRT81 SLC35E2B LTO1 REV1 NHP2 GBP6 EXOC3L1 ATP5F1B NUCB1 POLDIP3 TPO AUP1 RNF169 MCHR1 CD99L2 CGN ADAM21 ASPRV1 GLO1 IL33 KREMEN2 OVGP1 DMGDH RASGRF1 PRKX CORIN RELL2 PNPO RTF1 NFKB1 NUP210L LRP8 BCAR3 DNAI7 TCERG1 OXCT1 DONSON SYTL2 MDH1 ARL5C BANP PLCB1 APOO PPEF1 CRYM DDIT4 SCN3B OGDHL CFAP57 TRIM36 NRSN2 NRIP2 LRRC14B IRX5 LANCL2 TCF12 STON1 PRRT2 CLPTM1 ARSG PROC MRPL55 TUBG1 CLCA4 GJD2 UNC80 RTEL1 SAMD11 SLC35D4 ETS2 PRDX2 CRH MAP2K3 STX1B EIF5A CHP1 OR7A5 BTBD7 CAPS SELE CRIM1 PPM1D ARF3 NUP188 H4C2 VPS11 HGSNAT SNAP25 LCN2 NRXN3 NRSN1 CSMD1 MXD4 EDF1 ITGA11 ZNF417 PRRG4 FIBP NACC2 ELMOD3 DNA2 IVD CERS1 VGF SLC30A3 PDZD11 LCOR ELN GABBR1 EXOG GRIA2 MYSM1 BZW2 MGA POLR3A SH2D6 VWA5B2 ZNRD2 CROCC XRCC3 CNGB3 SAMM50 ZNF692 ODAD3 NUPR1 LRRC20 NPFF BDH1 HIF3A TUBD1 NCOA6 PPDPF RGS20 ARL6IP6 BOK OLAH OTOGL ATPSCKMT BLID SLC8A3 SERPINA5 TMEM120A CAPN2 LETMD1 ZNF600 TAF3 BCAS2 STMN3 KCNB2 PIGZ ITGA10 SALL1 RAD21L1 AXIN1 RNF151 ALDH5A1 MTFR1 POLR2E IRAK2 KLF10 CLK1 SPIN3 ATP6V1E1 INVS GHITM DCHS2 HPN CHML CCDC142 HUS1 CLEC3B ZMYND8 RSAD2 TAC1 PSMD1 LOXL3 MAN2A1 CACNG1 CCDC191 GLDC CDK18 MANSC1 ZFR2 SOX18 HMGB2 PSMA5 ANO1 ZNF613 SKIC8 PEX7 TJP3 PTK2B RHOQ CFL1 OSBP LGALS2 TEP1 PRPF19 TECTA AKR1C2 KIF1C ZNF202 TUBB3 SPDYA PCNX2 SYCE3 SRGAP1 SLC39A10 STX2 FH ASTN1 PCED1A SPCS1 MEX3A ZNF442 POLR3H EDC3 HES5 ZNF710 RCC1 ZNF711 ACSL6 ATF4 MUTYH MCM4 NIPSNAP1 RBM17 PSMD12 TRIB1 CLDN7 ZNF143 FKBP9 FBXW7 GPC1 RASAL2 DNAJC30 C2orf80 LSS NDUFA6 EFHD1 BDNF MRPL30 MRGPRF LAPTM4B PCF11 NGFR FOXN3 CLN3 MGAT4C SUSD4 RND1 CASC3 SLC17A9 SPINT1 CCKBR CISD1 HMG20A BBS5 ZDHHC23 TMEM265 EBF4 CPNE5 PGAM1 KANK2 UQCRC2 TOX2 PRDM2 ZNF750 TRNAU1AP CT55 SLC25A5 SLC30A8 BRWD3 CDK5R2 CLDN34 ARHGDIA EPPK1 ABRA CHCHD6 PMS2 KCTD11 RABGEF1 MYOZ1 RAB3A HDAC4 PHF21A ROCK1 ABCC2 GTF3C5 ARHGAP17 CAP2 RAB5A SH2D3C POLR1F ADAT3 ABCC11 SLC5A3 PRTN3 CHMP1B SLC38A7 DTD1 PCMTD2 ZBTB2 CERS4 HDDC3 CCDC146 DGCR8 ATP13A2 TOX4 ADAM11 TM2D2 IL17RB PDE4DIP FARSB USP11 HES4 GBF1 RELA NICN1 EID2B PRSS8 ZBTB16 CCR6 TRIM54 LYG2 IL36R THRSP HK1 SLC10A1 TACR2 IRF2BP2 SPRED3 PRKACA PRKN RBM3 GPRASP1 RUSF1 DYNLT2 CTDSP2 CLIP3 PRKCG SLC10A5 AHNAK2 MPPED2 ZNF32 ATP6V0A1 CLBA1 CMPK2 CRMP1 MAPKAPK2 NAPA IFNA5 VPS33B ZBTB1 SPATA46 RBM38 F8 ADCYAP1 DLG3 ANAPC16 MTHFD1 CHRM4 NAT16 CFAP69 WDR38 ATM SST ARF5 SLC6A17 EIF5AL1 CLDN16 GRM8 TMX3 ING5 GPC6 PLXNB1 TAGLN3 DDX39A S100A16 SGCA ARMCX5 ZNF853 BEND7 DHX58 TRIM52 DCLRE1C DNASE1 ANKRD23 FBXO9 ABCC12 KIFBP CEP68 ARAP1 ADORA2A CLDN9 STX1A MRPS18A RXRA F5 TPM3 INHA LRP4 MPO AKT1S1 ME3 SLC6A9 PARP2 CES2 SACK1H COPG1 CDK2AP1 HTR3B PGPEP1 CDK11A CALML4 CHRNB2 SPTSSB ITGB5 PPFIBP2 ZNF785 SH3YL1 NGEF LCN6 LAMB1 UPP1 DPH2 SLC35G6 POLA1 GRINA METTL25B ATP6V1D BEX4 ENO1 PAOX SLC45A3 RBM6 VSTM4 MCM6 STAT1 ELAC1 MRPL2 AGAP1 SCG2 MAP10 GNRH1 ECHS1 LRRC73 COBL ATAD3C SPOUT1 SHROOM1 CHRM1 STX16 SCGN CDKN2C CRIP3 SMPD4 DIRAS1 GRIA3 WDR46 POLN PDE7B WBP11 SPECC1L ITPA CDC40 ZCWPW1 DHX57 RABEPK NIT2 NMNAT2 OR6X1 CDC123 ADHFE1 C1QL3 PSG8 ANO3 NDUFA5 SHC3 MAGED1 CDC37 HHLA2 TXNDC12 CHST3 ZNF652 TRPA1 FLCN TUBB4B SGF29 GJB5 NEU3 SYP PAK1 MST1 MDH1B ERN2 NARS1 ICA1 COL12A1 HPCA PCDHGC5 CACNG8 GFRA2 RGS4 RGL2 REEP6 LRRC8B ZNF577 PCYOX1L RMND1 UMPS NHEJ1 PCDH1 RMND5A MORN3 A1BG DNASE1L1 TFDP2 MAF1 CAPNS1 CARTPT UBLCP1 EPCIP ZFYVE19 BEX5 AHCYL1 MTFMT TMC6 ZNF215 SPART CBFA2T2 CPNE6 LAMB4 DUSP18 SLC16A6 MRPS5 OLFM3 TMCC2 GRM6 COX19 ARK2C DGKD OSCP1 COX8A ACP2 ZBBX RENBP TP53I3 SEMA3G CTDNEP1 YTHDF2 ANXA9 PLAA ZNF524 PFKM ARRDC2 COPS4 PPP1CC ADIPOR2 EFR3B C1orf226 USP5

Column: Table12.XLSX-MS-gene
Caption: Click here for additional data file
Genes (2473): ZNF260 WDR55 TMX3 NBPF11 ISOC2 ABCC3 WASF2 CDKN1A CDKAL1 ASB3 FOXO4 STON1 MTMR11 CD44 CRTC1 LZTR1 TOE1 RUNX3 VPS16 PPIA SAP130 MPZL1 PEG3 NUP35 WDR47 SLC8B1 FNBP1L AKR1A1 RPP38 MED16 CBLB NOD1 TBX19 BIN3 RBMX SLIT3 LMBR1 RDH11 CARM1 DNM1L TNPO3 VARS2 MON1B ABCA7 KCNJ8 BCORL1 NFS1 CTSL MXD1 NECAP2 CERS5 ADAMTSL1 KIF12 HDAC7 TASP1 CIAPIN1 IFT27 COLGALT1 EBAG9 ZNF471 CERK KCTD5 CPSF3 LETMD1 SCP2 PLXDC2 PDCD6 VCL DUS4L P4HA2 SHMT2 SPOP OXCT2 EZR UTP14A DISP2 UQCRB FGF17 PNKD RET ALG2 TFEB CNN3 MFSD1 CASP3 MAGEC3 SLC4A1AP CDC42BPB PSME3IP1 TMEM14A YWHAB TFB2M CD300E ZDHHC17 CXCL16 SLC25A17 ALMS1 STIP1 PGGHG TTC14 RIMS1 SCN8A WDR6 PRR4 SLC1A5 PYGO2 CASD1 NUDT18 PQBP1 KIAA0232 EXTL3 GABRE TMEM126A GGTLC1 RC3H2 ENSA SH3BGRL3 PVALB CNOT7 ATP5F1B SLC25A34 KIAA1328 DENND2B NDUFA10 SLC35A3 ZSWIM8 UBXN2A PPIE PIK3R2 BEX5 ATXN2L CHI3L2 SLC1A3 ZNF226 ETFB ZNF277 GABRD EID2 GSDMB INPP5D QRFPR MAEL UBASH3B MRTFA NGEF ABCA5 NLN WFS1 TMEM70 ZDHHC15 RTCB MAGED1 TCEAL4 POMT2 ZKSCAN2 RAB18 AIMP2 NEFL ELP2 FERMT2 H1-5 RALGAPB RBM11 UBE2G1 GPR27 STX12 RTCA TMX2 OTUB2 PIEZO1 SNX25 EIF3J APEH OSTF1 MAP1A G3BP2 G2E3 PHF1 MTA1 SSX2IP DNAJC11 TBL2 PAN2 SLC35E3 SPEN JADE1 FOXN3 ADAMTS9 TAFA5 VMP1 LAMB2 H2AC14 GNB4 ANGEL1 PTGER3 PDGFRL KCNA1 TRAPPC2B NIPSNAP2 MAML1 UBQLN4 HBEGF MYO18A TTYH3 VWA1 VWCE ANXA5 ATP5MC1 SEH1L CHPF EEF1B2 DHX9 MRPS28 HDAC1 EBP VPS37C TMF1 DMD THADA RBM10 SEC22C OR5D13 PRMT1 MRPS7 NKX3-1 NRAS HAX1 INTS9 CHMP4B VWC2 LGALS8 CABP1 SPATA13 GRB14 RHBDF2 MRS2 ABI2 VKORC1L1 ALDOA TM6SF1 TTC8 MGST3 TSPAN14 BRD3 CLASP2 CLPX SCGB2A1 CEP68 OSGEPL1 VPS33A MTARC2 CACNA1G HAPSTR1 BAG3 LRRC8B RBSN MYL6 TBL1X DAXX ANKRD12 RALA DIAPH2 UPP2 PEPD SAMM50 ZNF35 CNTD1 GRIN2A TRABD CEBPA OLFML2B LTBP4 NMT2 MDH2 NUDT6 MAF1 NR2C1 SLC2A4RG DHX36 TCAP CCNI CHMP1A ADPRHL1 SMAD2 RPS4Y1 HOOK1 BTF3L4 JUND VPS25 TRAFD1 CCSER2 LMNA NOL7 COQ3 PPA1 RABEP1 STAU2 SLC7A9 SLC25A42 CCNDBP1 DLAT PCNA PLPP6 MBOAT2 DYNLRB1 KCTD17 PIAS4 LDHB CSN1S1 CADM2 AZI2 ABCF2 NME1 SERINC5 LARP6 NHSL3 LASP1 NCOA6 LRCH1 DYNC1I1 SLC39A1 RDH5 CNNM2 GNG13 CCNH GTF2I GDF15 OLA1 SHB ZC3H15 SGSM3 PSMD7 GLRX5 SCO2 JOSD2 SLC22A5 CYP2J2 AGK TNFRSF10B HSPA1A BBX ZNF646 IFT38 MBOAT7 MAK16 IGLL1 RBM38 TAF15 CGRRF1 NKIRAS1 KBTBD4 RPS6KA1 GTPBP8 OBSCN ELAC1 SLC75A1 DCLK2 NDUFS1 CDH4 BCL9 PSMG2 ARMCX6 MAEA MRPS34 SRRT KIR2DS5 FEZ1 PCDHA12 IAH1 ARMC10 ZNF25 RECQL4 PFN2 HSPBP1 UNC5D SUB1 OXTR PSMC2 UBR1 ITSN1 DET1 SLC4A2 ATXN3 BIRC3 TMEM18 HLA-DRB5 PLPPR2 SCG3 ZNF329 LDHA PIKFYVE ARV1 TMEM107 AMD1 GOLGA3 SLC25A40 GJA4 ANKRD11 CASP7 SLC26A6 PRKAG2 PRPF38B MAPK7 UBR3 SOCS4 IGF2BP2 RBM39 SPATA7 HACL1 DMAC2L C1QBP PLEKHA3 SRSF1 SYNJ2BP SLC38A1 GLRX3 CD79A UBTD1 ESS2 TMTC3 TTC9C KAT6A FAM89B REP15 AIFM2 C1QTNF6 FGF12 TCEA1 MFSD8 CEP104 MPDU1 ARID3A N4BP2L2 SEPSECS FTMT HNRNPH2 EML4 ARHGEF6 TAGLN2 LAPTM4B SETMAR PALLD SPCS1 CLCN7 SSBP2 PLA2G4A MASTL ARHGAP10 COX5A ALDOB LY96 RBM18 NDUFS2 PIP5K1B NIF3L1 LILRA3 NOL12 VAMP7 CGN CSNK2A2 CTXN3 MRPS14 ZBTB41 CYP21A2 MAP1B DPP9 ZNF609 DNHD1 SDHA EHD1 MLEC MRPL51 TMEM26 HINT2 SH3PXD2A MRPL58 CNOT6L MCCC1 JUN NRG3 RAB11FIP4 PSMD14 MS4A14 DPH2 VAMP5 SLC4A3 TLNRD1 CRKL MXRA7 HYDIN RPL11 THYN1 SLC30A5 ASMTL EPHX4 PIP4K2B CSDE1 RBKS SLC45A1 CPS1 KCNQ4 FBL LGALSL GAA EXTL2 TOB2 TIMM17A CDV3 BLVRA EEF1D YWHAE HK1 AFF2 PRKAR1B TMEM40 RAF1 SF3B1 CIRBP SLC20A1 BAP1 ATP5F1C PIAS2 OXA1L SERPING1 TBC1D31 UPF2 SUGT1 AHDC1 UGP2 PHF21B MAPRE3 COPS5 POLR3C SLC1A4 SUPT3H EI24 ARMCX3 MYB AMACR KHDRBS1 SCAP CSAG1 LCLAT1 MATR3 LPCAT1 KAZALD1 KIF26B ACO2 SUPT4H1 RAB13 PNPLA4 ZNF234 ICA1 B4GALNT4 CHGB TLE6 PDCL3 RGS17 EFNB1 HAS1 STAMBP VASH1 NAGK HRK USP12 NRXN1 TTC7A IL18BP UBA52 MAD2L2 MOCS2 PIP4P2 KSR1 MBD3 RHOQ POP7 AQP6 DDT FERMT3 ZNF195 CHURC1 RAVER1 NR2F1 CHMP2A DGKD KCNK12 GYG1 ACTN1 TSPOAP1 ZDHHC14 TSC22D3 ZNF462 COX7A2 SYT11 BRPF1 SRPK2 RPP40 FEN1 ASCL2 EXOSC1 KRTCAP2 PRKAR2A TRAM2 DLG4 TTBK2 RPL6 CCNC TBC1D24 CD2BP2 SIN3B ANGPT2 MRPL39 RPL18 HIVEP2 SLC25A23 RPA4 COG7 BMP2K PDCD10 HMOX1 ACTR2 UBA3 TCF3 TBC1D14 RNF166 SSBP1 STK32B ERP29 RALGPS2 ZNF264 PRPF3 WDR5B CAB39 SRI EIF3E PLXNA3 NCBP1 ANKRD13B ALDH18A1 UBE2N CRAMP1 STAT3 ADARB1 COMMD10 PARVB ASF1A MICB RINT1 TAC1 ROS1 IFNAR1 WASHC5 HSD17B1 DNM3 CDKN3 SNRPD3 DDAH2 RPL36AL KMT5B PLSCR4 TSPAN16 SLC2A11 DMPK CYTH2 ELOC CAMK1G PPT2 SLC6A18 LAMTOR5 TRUB2 SLC9A9 EXOSC6 ZNF397 PEX19 TPR RIT1 DNAJC19 DISC1 HPS1 ZMAT2 MBTPS2 PRDX3 NAPSA ZC3H12A PLEKHO2 ZNF615 ANTXR2 GTF2A2 TENT2 PTGES2 ZBTB17 VAT1 CNNM4 RPS6KA2 HELZ ACADSB GSTM2 PEA15 SPARCL1 MRPL54 AHCTF1 PSMG1 COPS3 VPS33B RSAD1 MPHOSPH8 SCIN PLOD3 DHRS7B STX10 IQSEC2 HNRNPUL1 EIF4G1 PPM1M NME2 CREBZF SPR POU4F1 RFC2 MAT2B WWC1 BIN1 KHNYN SERF1A FIBP CCDC120 EIF2AK1 TXNL4A MRPL1 LUC7L APBA3 PTMS DUSP8 PLOD1 MXI1 PSMD6 PRR5 ISCA1 GSTZ1 CTDSP2 RPL35 P2RY8 EMILIN1 SEPHS2 NR1D1 BNIPL CYP2E1 COQ10A NDUFA7 GBP2 ACTR10 SIGIRR CHST3 IKBKG KCNK1 TSEN2 PIK3CB ASH2L TOR1AIP2 CHST10 PKD1 NQO2 CNOT6 TSLIG1 SNX14 LPAR4 FGF20 SEMA4B RPL41 SLC29A4 CALCRL CNOT12 FBXO17 CIAO3 CBFB RNF150 TEF VPS37B MYH7 POLE3 SLC25A29 XPOT BCAT1 RBBP7 PHF21A GLRX2 RRBP1 SNRPA1 P2RX7 PINK1 AKT1 PEX1 DOLK LRRC28 PCDHA3 MRPL22 NAP1L5 ZNF296 STEAP3 SCAND1 IRF7 GGH HNRNPK SCN3A VPS4B GPR155 ATOSB CRADD CCDC85A UBAC1 HNRNPA0 PPP1R10 AIP CLDN15 RIMS4 ZNF337 SDK2 PCSK7 DNALI1 MCEE SIPA1 RFX5 FBXL17 GRINA TMTC4 YEATS4 PITPNA HGFAC ACADVL EIF5 ZNF317 CEL PPP6R3 ZNF7 NFU1 TCP1 TRIM7 NDUFB6 RUVBL2 GLIS3 REPS1 INPPL1 ARID4A CSTF2T POLDIP3 OMG ACBD5 KHSRP MTCH2 ANXA7 ABCB7 ACAT1 SRPX2 DYNC2LI1 ARL4C GPLD1 MED15 PPCS MTG1 SERTAD1 ZNF672 FLNB BTK DUSP16 ABCG4 ZNF202 CLCN4 CUZD1 MPP1 IL10RB BCO1 SBNO2 C1QTNF7 AP3S1 PPP1R7 BTBD1 TCERG1 RIC8B GCC2 SRC U2AF1L4 SNAP25 NRG1 PTGER4 CDC14B RACK1 LRCH2 PRUNE2 VOPP1 MECR PLIN3 GNA11 CUL3 NPC1L1 SLC25A36 DPP8 STMN4 RSPH3 NT5C SESTD1 PRPH ZNHIT3 GPKOW PTCD2 GPAA1 FZR1 TK2 ATN1 POT1 SNAI2 CYB5R1 TIMM9 AGAP3 CCT6A LLGL1 MKNK2 ADNP2 DDN HEMK2 TAC3 GNB5 AUH POR PIGZ UGDH PTGS2 UIMC1 ADSS2 RTN3 FGF11 IDI1 LRRC24 CNTROB SLC37A3 SH2B3 CUBN PRPS1 ZNF33A DSTN AMDHD2 GIGYF1 PAIP2 GCNT2 RAB11FIP3 RAB5B NEK6 PFDN1 CLTRN SDHAF3 ING3 ESD ZNF142 TEAD2 ZRSR2 BECN1 PACS2 TRIM28 KCNMA1 COL4A2 ZNHIT1 AKR1C3 NDUFB5 DNASE1L2 ZNF614 SNRPN KLHL5 DNASE1L1 MRPS33 ALDH5A1 QRICH2 FBXL20 BAG6 NETO1 SLC25A12 LIX1L AADAT LAMA2 SLC25A3 KIF7 TBP SNX4 IK RAN FBH1 EFHB ZFX IPO13 CTDNEP1 PLD3 SEC23IP ACO1 BLM BHLHE41 SFTPC BTG1 GLRB PSMA2 TM2D3 PHB2 SARM1 ATP5PD DOK4 NELFA ACOT7 CDH2 ABHD14B ATP5PF SLC7A2 CASP2 PMP2 ABL1 POLN TEK MAMDC4 STK40 YME1L1 ST3GAL5 TMBIM6 ROBO3 SNRNP40 ZNF148 KRT14 COX15 AIFM1 FCRLB MAP3K7 CST9 CHCHD7 GPT2 OTULIN CHD8 KCNC2 PACS1 CCNA2 CACNA2D3 PKD2L2 SLC25A5 GNA12 RBM12B UROD CLEC11A FAM107A ZNG1E PTK7 LINGO2 MAD1L1 PTDSS2 CNTN4 ASB6 GTPBP3 S100A3 CLIP4 MPPED1 LRRC15 PRDX2 MLLT6 POP4 DTNB OXR1 SAMD4B KPNB1 NACC2 CDK11A MAGED2 CCDC77 NDRG3 AGPAT3 PLCB2 NEFH WWC3 UBA1 DYNC1LI1 SRP54 XPO6 COX4I1 RIPK1 CLTC FUBP3 KCNIP4 FASTKD3 CSMD2 RPF2 PHETA1 TUBGCP5 CSNK1G2 ZFAND3 DTL ENAH TXN SMAD3 ACOT1 DUT CHMP6 FOXF2 CMIP TRIM37 ZNF570 SELENON ZFYVE26 TATDN3 BET1 ZNF576 AP1S2 DPF2 CEP164 KTI12 TMEM106C CARF TIRAP BSDC1 EPB41L3 UTP11 SYT17 ALKBH3 PLA2R1 TRIM21 RALB RHPN2 TOB1 EFTUD2 SEZ6 CDC25B CDK5RAP1 NADSYN1 SLC6A15 TG SLC30A9 ELP6 SP100 CREB3L2 NIPBL PLXNB1 FAM81A MTF1 ANKFY1 SLC25A26 UBL7 DRG1 GIT1 KLF9 PPFIA1 MIER1 NUPR1 PDHB KRT222 RPAP1 MRPL21 ZNF540 CUTC MYO9B WFDC2 GPR15 CITED2 CENPV NDUFA9 LARP1B ZFAND2B ZNF285 TBCE MAP4K1 PHYH MDP1 SARAF SLC15A3 TRO CLIP1 RABGGTA PIGH WDR37 CHD9 RABEPK CDC42EP3 ALYREF IMMT SCAMP1 RPRM USP16 SDCCAG8 CRYAB PIP4P1 G6PD GSK3A UBE2G2 SHF PSEN2 DPYSL3 ATG9A DLL3 GMCL1 NRN1 TTBK1 EIF1B CCT7 APP THAP7 DUSP18 EXOC1 MTHFD1L RXRA EBNA1BP2 ANKHD1-EIF4EBP3 CABYR ZNF395 GALM TMSB4Y STH DCP1A SCARA3 MRPL30 MRPS35 MC1R CROCC IREB2 ELF1 PGK1 ACER3 SLC25A4 PTOV1 MAL2 TSEN54 PUS7L DTX2 UTP18 MKKS GFAP APAF1 ZNF616 COQ6 GHITM CDK2AP2 MDM4 FBXW11 SSTR2 RUFY3 PROM2 RCHY1 LCMT2 DNAJB14 ELAVL2 NEFM CLRN3 CASP5 TCEAL8 KITLG PA2G4 LRRC47 SON MIIP ECHDC3 UNG ACYP2 WNT7B OSGEP FSTL3 SMYD3 EFNA1 USP32 BPI VPS29 CRYZL1 ABHD4 RFX1 PDE2A TAF4 GBP1 MRPS22 CFDP1 SDHD HPS4 PLEKHA4 TNFRSF1A TMEM156 CCDC50 RABL3 PRMT7 RAB12 RNF126 PPP1R2 ANO5 USP4 DDX46 ME3 IER3 PCMT1 ITGB7 ABCD1 RFX2 STARD3 CCDC25 ADAM28 APTX NME4 MPHOSPH6 DCAF6 ZNF444 TUBA1C ZMIZ1 DDHD2 IPO7 RAB4A DFFA TPD52L2 SPG21 PPP2CB SLC25A51 WASF1 MTMR2 IGF2R ADORA2A DMWD SRGAP1 IL20RB TRPT1 METTL5 MMP25 STOX2 EMC4 NHP2 STAT5B RAB2A PTP4A2 SFMBT2 RHBDD3 RUFY1 SART1 POLR2J3 PARP10 PDIA4 TRIM47 SF3B3 TMEM69 ZNF324 ANKRD29 GABRG2 RPAIN SRSF8 BCL11A BCL10 METTL2A RRN3 NEUROD6 ZNF346 EXPH5 XRCC3 ST6GALNAC6 CCNL2 PSPC1 AKNA ATP6V1E1 SYNCRIP NBPF20 MMACHC GPRASP2 SHLD2 RAD54L GRHPR COPE BTF3 DNAJB1 SLC67A1 ZBTB40 MORC2 ZSWIM1 FYRD1 BCL2L12 SCAMP2 PIP5K1C TMEM51 TARBP1 CUTA ANO6 ANKRD39 LOXL3 CD163L1 SLMAP ADGRL2 FCHSD2 UNC13D OAT KCTD14 PREB ELK1 OLFM3 TSPYL2 NOC4L MOB4 ATRX CHIC2 MAGEH1 TAF9 RNF149 APPL2 RFX7 TRIM32 RIT2 TENT5C PGM1 ZDHHC18 NPR2 GNAI2 SYTL1 OGFR SPIN2A MUTYH PSMC4 PDK2 FTL COPS4 BEX3 CD52 RHBDD1 SSH2 PLEK DCTN3 NSG1 TECPR2 KLHDC9 MAPK4 NCS1 PPIL1 COL4A1 PCDH18 USP14 EPN2 TSFM DCAF7 HPS6 GNG8 NEGR1 RPS3 NALCN SAP30BP NDFIP1 RWDD2A CDK6 PTGR1 HNRNPDL SULT1A1 P3H1 NCAM2 RAB8A PHLPP1 MRPL40 IMP3 ZDHHC12 NDUFA12 NBPF1 IRF2BP2 CLK3 KIF1C RNF40 PARL RNF14 ZDHHC3 MAP4K3 VANGL2 ACSL3 STAT4 MRPL36 PFKFB2 HDAC8 PRKN SIGLEC16 PHETA2 TRIM23 HIPK2 ARHGAP31 ASB13 PPIH RCN1 SLC6A8 SCAF4 ASAH1 PARVG RRAGA DIAPH1 PITPNB BAZ2B NEDD4 HAGH TRAPPC4 PDS5A NUMB MAN2B1 PSMA3 NDUFS4 PTCHD1 DEPDC5 RBM4B CSTF1 ALDOC SYNJ1 COL18A1 DALRD3 CDK13 CLDN14 ZNF606 LTA TOP3B UBA5 SYCE1 NUDT3 TSPYL5 AKAP11 POLR2B STAM ROPN1L PPM1A NDUFC1 FGD3 PIGU SNRPA APOL1 STK11IP SLA PFKM NOVA1 PSMA1 SUCLA2 GBGT1 UGGT1 TIMP1 COX5B PRRC2A RNPEPL1 ANXA1 ZNF830 SRP72 GLS2 RGN KLHDC2 HMG20B SOX12 ZNF512 NOLC1 FGFR4 JAG1 SEC61A1 A4GALT FAM234B MAD2L1BP GPR137 NXPH1 NXF1 FCSK GCN1 RASGRF1 CHIC1 BCLAF1 DMXL2 CCT6B COX8A EIF2AK2 BAGE5 NOL11 UBE2B JUP RNF146 DAZAP2 ATG16L2 DLD NUP188 PABPN1 WHRN RPS16 SP1 HMGCL ATCAY ENTPD3 ABHD11 SBF1 MCL1 AKAP8L TFG ATG4B ALKBH6 CIZ1 SGPP2 GLI2 SYMPK L3MBTL1 JADE3 NEDD8 THSD1 OR4F5 PTPRZ1 TULP3 ADAP1 TMEM43 NMT1 FLII GDF10 PMPCB ATP1A1 DFFB GMPR2 HS1BP3 LELP1 SGPL1 CHMP5 PREX1 GUCY1A2 HSF2 GRM7 DYNLT1 WDR59 MRPS21 TRAF2 CDC42SE2 TRIM56 NUDT4 DHX34 PLEKHB2 ADSS1 IFT54 WDR5 GRIA3 GTF2H3 MRPL20 THOC5 CLN3 CDC23 CUL4B UPF1 UQCRH POLE BLOC1S2 BATF TTC17 SETDB2 FNBP1 GPR176 RANBP10 ALPK1 AEN TENT4B FYCO1 GAD2 OSBPL7 HINT1 RASA3 SGPP1 USP21 TNRC6B MYO5B MRPS23 CACNB4 OSBPL3 B4GALT6 MRPS18B EIF1AY NFYB KIF15 LRP1 WDFY2 GNRH1 PCOLCE UQCRFS1 TMEM132A PEDS1 NEURL3 PHKA2 RHEB ZNF692 TMEM94 ZNF558 RRAGB SERPINB6 SEMA6B LRRC49 ENDOG NELFCD SUMO2 LIAS IKZF4 FGF14 JAK1 LRBA CD200 CYB561D2 RAB7B TMEM54 TSC22D1 RPS26 IKBKE PKP4 GRSF1 DERL2 PLAC9 RUFY2 NR2C2AP CNTN1 CALHM2 USP37 CDK19 DDX47 H1-10 SHC3 GAK LGI4 CD276 HPRT1 WNT10A TMEM35A THG1L GHR TLR9 TCF20 RCOR3 CRYBA2 CADPS DNAJC16 RBCK1 AGPAT1 MRPS9 AQP11 ELAPOR2 APC2 PRMT5 NSUN4 TYRO3 TAOK2 GSTM1 CEP135 PARP16 NECTIN1 FBXW7 GPATCH4 ATP5F1A MYO1F NUP42 RABGAP1 KBTBD3 CACNA2D1 DPF3 MTHFR GDAP2 MAPK9 CDC42BPA GPX4 EDC3 KLKB1 ACSM3 TRIOBP BEST3 ANAPC4 KCNJ2 UQCRC1 GEMIN8 IARS2 FYN SLC25A1 GALE PPP1R1B HSPB1 CTDP1 CEMIP2 PRIM1 RAB33A PAK6 BAIAP2L2 CAPN15 PRDX5 NCKIPSD ADAT1 INPP5A TFPI SLC22A14 GTF3C1 NEURL1 RHOD CELSR3 NIPSNAP1 COX6B1 MGAT1 MRPL46 SLC15A4 STK3 SPIN2B PNRC2 MRPL9 TMEM208 TTC32 MMP24 ERICH1 YTHDF1 PCNX1 RAD23B VPS13C ANKRA2 ALG1 STK36 SNAPC5 ZBTB20 TRRAP HAP1 NPPC GNE ELP4 RUNX1 FZD4 PAFAH1B3 ACIN1 TRIM25 CUEDC2 RPRD2 COQ7 FGD1 SRSF2 RPA3 GDAP1 DNAJC27 TUT4 PPP2R5A ACTR8 BST2 TMEM176A EXD2 ACOT4 ID2 PLOD2 PIGS SDF2L1 PARP1 XRCC5 LYSMD4 PSEN1 PEX7 CEP192 GOLM2 TCEAL6 ATP5PO KCMF1 CEBPG KCNQ5 NAA38 RCE1 NDUFV1 TCF4 IGFBP4 TATDN1 UQCRC2 COMMD2 SERPINF2 TMEM131L TTC1 ZNF524 FOCAD TXNDC9 FAIM TAF1L CYB561A3 LAGE3 KMT5A HOOK3 EDC4 NF2 ARAP1 RBM6 GATAD2A AGO2 FUNDC1 ARPC5L PLEKHM1 TAF2 PANK2 HPDL DOCK8 POPDC1 SLC4A8 CHD4 ARHGEF10 LMNB2 HSPBAP1 EIF3B TSHZ1 OPN3 LRCH4 PCDH8 RANBP1 SNU13 CLDN9 SNX12 ADA NRTN ZNF700 GAB2 EIF3K PGAM1 TUBB3 CCNQ ATP5PB ICA1L NPAS2 SESN2 PRSS53 CLTA GNG3 GOLT1A CRYGS ZNF101 ADH5 GPHRA HMGB3 SRP14 NUDT22 HARS2 NMRAL1 RSRC1 DOCK5 PSMD12 ANKRD13C ABCB9 PSMA5 ATPAF2 TICAM2 ZNF17 ASNS ELMO1 CDC42 TRAPPC1 COX6C PPP6R1 XPO5 TPTE2 PDPR OR11L1 TM4SF18 NDUFB3 PLXNA2 FOXJ2 TRIM11 UCHL5 RWDD1 COX7B MRPL55 DUSP12 HEMK1 ITPKB LARS2 GPRASP3 ISCU CIC ARHGAP17 PEX11B VAPA GP6 SLC29A1 PPFIA4 TUSC2 LCMT1 PITPNC1 PLAGL2 SERPINH1 ZBTB5 MAGOH MAN1A1 RBM17 GABRA1 STK39 CACNA1C GLCCI1 RPH3A EP300 SEMA6C UBLCP1 MRPS10 RPS19 PGBD4 DCBLD1 MYH9 ZCCHC14 F8 CBLN2 SYT14 SIX5 ATP6V0D1 PWP1 PSMD1 BARD1 PMM1 REV3L ZBTB38 GRIK5 DDX1 CTNNA2 COX6A1 PCDHGA10 ISG20 CAPN1 HMGCLL1 SNTG1 MLKL RIOK3 DYNLL2 OPHN1 ABCC10 GDPD3 MMD2 SLC25A39 RAB11FIP1 GLTP VAMP1 BANP ARL5B FARP1 ELMOD1 STK38 MYO1D IL36R MOB3C PSMA4 KYAT3 MAPK8IP1 LETM1 PALM MRPL45 RALGDS GGNBP2 MRPL35 KCNN2 AGGF1 NCKAP1 FBRS PDCL ANAPC10 ALKBH1 TRAF3IP2 PELI1 TSPAN3 HSD11B1 CCNK ARMCX5 UNC5B ZNF581 SHROOM1 CEBPB EGLN2 ITFG2 ZBTB46 COXFA4 HAUS8 ATG7 NPAS3 ADCY3 ASPH DSE ITGB5 ANAPC7 CNOT9 P3H4 ZMAT3 TMEM14B RTN1 MRPS30 CERS4 RYBP HIC2 PHF19 MOV10 SIDT2 GAB3 PHB1 SERPINA3 SNURF TLR5 THOC7 CAMK2G ZNF618 SH2B1 KCNC1 KLF13 FGF9 UBL3 TBC1D20 MDH1 CTH MRPL47 KCTD3 HSD17B11 ABCB10 SCRN3 COASY MOAP1 WDR17 SMPD1 TLN1 ANXA11 NUP54 ZNF248 ZNF345 ST8SIA4 REXO4 JMJD6 PVR NRG2 VDAC1 ZNF438 ICOSLG FCGBP TRIM52 PPP2R3C BLCAP NIBAN2 RIMKLB BAZ1A DENND2A ADSL GREB1L AFTPH ZER1 SHISA5 CHERP TRHDE EIF2S2 EEIG1 SHC1 NFKB1 SDHB NFIB NCOR2 SLC33A2 PTRH2 PRKAG1 C1R UBE2E3 IFIT2 CHCHD6 PMS2 TIPRL ACTL6A CYCS SMYD2 HSD3B7 PSMA6 ATP5MG GLO1 CDS2 RTN4IP1 LRFN4 RAPGEF1 RAB28 SH2D4A HNRNPA1 GDPD2 MSN SCRIB SCOC FBXO33 BIRC5 STX2 BPGM P3H2 PIK3R4 PPP1CB SNRPB CHEK2 PSD4 ZFHX3 WDR70 ADK ZNF626 PRMT8 CXXC5 PBLD SHANK3 CTDSPL TGOLN2 MRFAP1L1 ARL16 FEM1C CFAP251 SAFB2 QRICH1 STAT2 DNAJC18 GTF2E2 HOXD13 CARHSP1 CHST6 MED24 TRIM5 ADGRV1 ZCCHC8 FZD2 EPG5 NUMA1 ATG12 KGD4 TRUB1 DPM1 ITGAX PRKCQ TRMT112 RPS6KA4 ITPA NCAN ELMOD2 TEX10 KAT2A PLRG1 DDIT4 RGMB NDUFAB1 BGLAP SCN1B VPS35 FARSA CELF3 NAE1 LYRM2 GNAI3 TNNT2 PLCH1 KLHL23 FAM117B USP33 ASTE1 IGDCC3 FKBP1B LYPLAL1 TYK2 ARL1 PARP6 FBXO9 TIMM23 TCEAL3 KCTD8 TXLNA PDCD4 CAPN2 RBM15 PCGF6 CD47 EP400 KATNIP COX10 SCO1 CLIP2 ARPC3 FAF1 PKN1 ANKMY2 GFM1 GSTA4 PCNP ADCY6 PLEKHO1 RPP25 PLA2G15 BOLA3 MYH6 MPND NR2F6 METTL13 COPS7A NCOA2 CALU ANAPC13 ADA2 XAB2 MLXIP NIT1 LACTB2 ROM1 NDST1 KATNAL2 CYB5D2 FNTB SKP1 SMARCC1 SMAP1 RIGI DDX23 NINJ1 HTRA2 MAPKBP1 KDM5C EXOSC2 SKIC8 ZC3HAV1 NUP214 LAMC1 SLC25A28 SLC9A5 AEBP1 WHAMM ASAP2 NFKB2 H3C4 SKIC3 COX7C CCDC106 TMED4 DCAF12 RNFT2 TBC1D23 DNAJB2 ITPRIP MAP3K11 GOLGA6B RRAGD GNAQ RPL26L1 TMEM237 ATP6V1A SNX10 SRRM2 TADA1 SUPT20H CHMP2B TCEAL1 ACY1 BCL2 HEY2 MPL IGFBP6 ACP1 PENK PSMC5 BTBD7 IP6K2 POLD1 ALKBH7 PBX3 TBC1D2B PTPN9 PTPRK RBM14 NDUFAF1 WDR46 LEMD2 CIDEA SC5D KIAA0586 B3GAT3 LIN7B CD247 PCSK2 ABLIM3 PRKACB S1PR3 TOMM20 HDAC10 BCAR1 FHOD1 SLC5A3 ATXN7L2 CDKL3 LY6G5C PCOLCE2 PTBP1 ZDHHC8 ZNF175 TNS1 VGLL4 GAD1 H2BC12 RAD51C NCOA7 RBMS2 RAB43 PTGIS MTRR STK4 CCDC51 IARS1 STXBP5 ZFYVE9 SEC24B MORF4L1 FKBP3 FAM3C LENG8 HLTF RAB23 PLCD1 TAFA4 H1-1 SMC4 POGK TCIRG1 ZZZ3 KCTD4 DGKG SMARCD1 SLC32A1 DCUN1D3 ARHGAP19 CISD1 WAC PAPOLA JSRP1 PIN1 ZFPM2 BGN TMEM186 APEX1 SMAD4 ATF2 SH3BP5L RBM28 ALAS1 RAI14 SETD1A CPNE3 RESP18 DYNLT5 C1QL3 ST3GAL6 DNAJA3 NEO1 MXD4 CLDN12 RPUSD3 XPO1 FURIN POLR2C POLA1 GTPBP10 CXXC1 GCSH DLX1 CYC1 PCBP2 MICOS13 ZNF341 ZNF76 PHYHIPL RFC3 HS6ST2 PSMD10 HMBS CORO2A NPLOC4 ZNF621 PIGB PARG LMAN2L TTC19 SNX33 PCP4 TRIM68 ORC3 PCGF1 BEX4 CTSF UBR2 PNLIPRP1 FAM53C DLGAP1 RAVER2 JPH4 ITGAL JPT1 OCIAD2 GOT1 TOP3A MRPL15 PBX1 CLASRP CUL5 MED12 TAOK1 CIB2 TVP23B P2RX5 AKTIP WDR53 DCTN2 LRRC20 FGFRL1 CADPS2
